Paper: PMC6851980
Source: Rummagene, which extracts columns of genes from supplementary tables. Genes are given as human symbols even where the study used another organism, and not in the table's order.

Column: PATH-249-308-s002.docx-1-Marker
Caption: GU tumors as described in 7. Clinicopathological characteristics are summarized in supplementary material, Table **S1**  Table S1. Clinicopathological characteristics of the cohort (Grade according to WHO 1999) Table S2. Antibodies used for immunohistochemistry Table S3. Number of cases per stratification status for CCNB1 and combined basal markers (at least one versus diffuse) Table S4. Number of positive cases and proportion by marker and subtype Table S5. Statistical analysis of the proportion of positive and negative cases for each marker divided according to morphology (Uro‐Like or other), FGFR3/ERBB2: pos/neg; CCND1, p16, RB1, E2F3: intensity; PPARG, GATA3, P63: tumor cell score  Click here for additional data file
Genes (16): ERBB2, RB1, TP63, E2F3, ACTA2, CCNB1, FGFR3, CDH3, EGFR, FOXM1, GATA3, KRT5, CCND1, UPK3A, PPARG, KRT20
